Paper: PMC5702571
Gene lists read by software from the paper's tables and supplementary files (Rummagene). Names were converted to human gene symbols, whatever the organism studied; row order is not kept.

Column: MGG3-5-788-s004.xlsx-Sheet1-Unnamed_0
Caption: were targeted. Within this panel there were 154 cardiac disease‐associated genes (listed in Table **S1**)  Table S1. Gene Panel used for sequencing of proband  Click here for additional data file
Genes (13): KCNJ5 SCN5A KCNE1 SNTA1 KCNE2 KCNQ1 SCN4B KCNH2 AKAP9 CAV3 ANK2 KCNJ2 CACNA1C

Column: MGG3-5-788-s004.xlsx-Sheet1-Unnamed_1
Caption: were targeted. Within this panel there were 154 cardiac disease‐associated genes (listed in Table **S1**)  Table S1. Gene Panel used for sequencing of proband  Click here for additional data file
Genes (34): CLCN2 KCNE5 FGF13 KCNE3 ABCC8 CACNA2D1 GPD1 RYR2 CHRNA3 GLRA1 GABRG2 KCNJ11 KCNJ3 KCND3 KCNQ2 KCNQ4 KCNA1 HCN4 CHRNB2 KCNE4 GPD1L CHRNA4 CACNA1A SCN1B RANGRF DPP6 KCNQ3 CHRNA2 SCN1A CACNB2 FGF12 SCN2A KCNJ6 KCNJ8

Column: MGG3-5-788-s004.xlsx-Sheet1-Unnamed_2
Caption: were targeted. Within this panel there were 154 cardiac disease‐associated genes (listed in Table **S1**)  Table S1. Gene Panel used for sequencing of proband  Click here for additional data file
Genes (7): PRKAG2 LAMP2 MYOZ2 ACTN2 SCO2 GLA TTR

Column: MGG3-5-788-s004.xlsx-Sheet1-Unnamed_3
Caption: were targeted. Within this panel there were 154 cardiac disease‐associated genes (listed in Table **S1**)  Table S1. Gene Panel used for sequencing of proband  Click here for additional data file
Genes (24): TNNT2 ACTC1 ANKRD1 SCN5A RBM20 TNNI3 ABCC9 LMNA MYL3 TNNC1 CTF1 MYBPC3 CSRP3 DES PLN TCAP MYL2 VCL TPM1 TTN MYH7 LDB3 SGCD MYH6

Column: MGG3-5-788-s004.xlsx-Sheet1-Unnamed_4
Caption: were targeted. Within this panel there were 154 cardiac disease‐associated genes (listed in Table **S1**)  Table S1. Gene Panel used for sequencing of proband  Click here for additional data file
Genes (8): ZIC3 NKX2-5 CFC1 GATA4 FOXH1 NODAL GATA6 ZFPM2

Column: MGG3-5-788-s004.xlsx-Sheet1-Unnamed_6
Caption: were targeted. Within this panel there were 154 cardiac disease‐associated genes (listed in Table **S1**)  Table S1. Gene Panel used for sequencing of proband  Click here for additional data file
Genes (7): SCN5A KCNE2 KCNE5 NPPA GJA5 KCNQ1 KCNA5

Column: MGG3-5-788-s004.xlsx-Sheet1-Unnamed_7
Caption: were targeted. Within this panel there were 154 cardiac disease‐associated genes (listed in Table **S1**)  Table S1. Gene Panel used for sequencing of proband  Click here for additional data file
Genes (5): DSG2 DSP PKP2 DSC2 TMEM43

Column: MGG3-5-788-s004.xlsx-Sheet1-Unnamed_8
Caption: were targeted. Within this panel there were 154 cardiac disease‐associated genes (listed in Table **S1**)  Table S1. Gene Panel used for sequencing of proband  Click here for additional data file
Genes (47): FHL2 VEGFA RAI1 SALL4 CRELD1 ZEB2 SLC2A10 JUP HOXA1 FOXC1 APOB PCSK9 NOTCH2 RYR2 MYH11 LBR HEY2 MID1 LAMA4 TBX3 NEXN MYLK2 NKX2-6 ELN SH3PXD2B NSD1 G6PC3 EHMT1 NOTCH1 FOXL2 RBM10 CRYAB TBX20 NPHP3 TMEM43 MGP HAND2 STRA6 ACVR1 LDLR IRX4 CITED2 ATRX TFAP2B NPHP4 DTNA EMD

Column: MGG3-5-788-s004.xlsx-Sheet1-Supplementary_Table_Complete_gene_list_and_associated_syndromes
Caption: were targeted. Within this panel there were 154 cardiac disease‐associated genes (listed in Table **S1**)  Table S1. Gene Panel used for sequencing of proband  Click here for additional data file
Genes (122): GPSM2 OTOA EYA1 SLC26A4 RPGR FMNL1 USH1C FZD3 PTPRQ FAT4 DVL1 ANKRD6 WNT5A TPRN DAAM1 DVL2 USH1G CRKL MYH14 PAX3 SLC26A5 PRICKLE1 TJP2 LRTOMT ROCK1 PRICKLE2 CRYM FZD6 WFS1 ROCK2 POU3F4 MYO7A COCH PCDH15 CLRN1 JAG1 OTOR GJB2 GRXCR1 TECTA DPH3 EYA4 GIPC3 ESPNL ROR1 KCNE1 OTOS DCHS1 TRIOBP MYO15A CIB2 MYO6 INVS KCNQ1 GRHL2 DVL3 RDX OTOF VANGL1 DAAM2 CELSR3 TMIE SERGEF COL2A1 ACTG1 BSND LOXHD1 MARVELD2 VANGL2 SLC4A11 SERPINB6 CCDC50 GSDME GJB3 COL11A2 MYH9 ADGRV1 USH2A PRPS1 ESPN TBX1 KCNQ4 FGF3 HGF TIMM8A MYO3A GJA1 TMPRSS3 DIAPH1 PJVK CELSR1 PTK7 MSRB3 WNT5B FMNL2 GSTP1 PDZD7 SDHD CEACAM16 TMC1 SIX1 TBX6 ILDR1 CLDN14 MYO1A CELSR2 WHRN CTHRC1 ROR2 TRMU DSPP STRC CDH23 GATA3 SLC17A8 LHFPL5 WNT11 GJB6 ESRRB FMNL3 POU4F3 OPA1

Column: MGG3-5-788-s004.xlsx-Sheet1-Unnamed_10
Caption: were targeted. Within this panel there were 154 cardiac disease‐associated genes (listed in Table **S1**)  Table S1. Gene Panel used for sequencing of proband  Click here for additional data file
Genes (76): PRPF8 ALDH18A1 SCARF1 SEC23A OBSL1 CUL7 LTBP4 COL9A1 SLC2A10 P3H1 ATP7A CRTAP ATP6V0A2 YWHAE STARD8 RAB3GAP2 TAB2 TGFBR1 EFEMP2 COL5A1 SLC39A13 LTBP2 COL6A2 COL5A2 NPR2 COL1A2 COL6A1 MMP3 CUL4B VPS13B FGFR3 HRAS CRK FMR1 COL6A3 KCNJ2 LRP5 UBR1 B4GALT7 FLNA COL3A1 YIPF6 PORCN PLOD1 GALNS FKBP10 TGFBR2 SERPINB4 WDR35 CHST14 RILP PITPNA PYCR1 EP300 INPP5K PPIB FBLN5 ZNF469 FGD1 OTX2 FLNB ZDHHC9 COL1A1 EFNB1 SLC26A2 IFT122 COL2A1 CREBBP MYO1C RET COMP TNXB PITX2 OCRL MED12 OPHN1

Column: MGG3-5-788-s004.xlsx-Sheet1-Unnamed_11
Caption: were targeted. Within this panel there were 154 cardiac disease‐associated genes (listed in Table **S1**)  Table S1. Gene Panel used for sequencing of proband  Click here for additional data file
Genes (48): ALK NQO2 BRIP1 MAP3K1 BRCA2 ROS1 CDH1 SEPTIN9 BRAF PHB1 MSH6 KRAS RAD51 BRCA1 PTEN APC MUTYH ABL2 PPM1D MAP2K4 RAD51C PIK3CA CDKN2A RAD50 BARD1 AKT1 RB1CC1 SLC67A1 PALB2 RAD54L EGFR MSH2 CHEK2 MLH1 RB1 CASP8 XRCC2 PDGFRB PIK3R1 TSG101 KMT2C TP53 JAK3 MRE11 GATA3 ATM PMS1 STK11

Column: MGG3-5-788-s004.xlsx-Sheet1-Unnamed_12
Caption: were targeted. Within this panel there were 154 cardiac disease‐associated genes (listed in Table **S1**)  Table S1. Gene Panel used for sequencing of proband  Click here for additional data file
Genes (17): MEN1 TSC2 MAX SDHD VHL SDHC NF1 DAXX ATRX RET TMEM127 SDHAF2 SDHB PIK3CA PTEN BRAF SDHA

Column: MGG3-5-788-s004.xlsx-Sheet1-Unnamed_13
Caption: were targeted. Within this panel there were 154 cardiac disease‐associated genes (listed in Table **S1**)  Table S1. Gene Panel used for sequencing of proband  Click here for additional data file
Genes (17): CD2AP SCARB2 PLCE1 PTPRO WT1 INF2 MYH9 SMARCAL1 APOL1 LAMB2 ITGB4 CD151 ACTN4 MYO1E NPHS1 NPHS2 TRPC6

Column: MGG3-5-788-s004.xlsx-Sheet1-Unnamed_14
Caption: were targeted. Within this panel there were 154 cardiac disease‐associated genes (listed in Table **S1**)  Table S1. Gene Panel used for sequencing of proband  Click here for additional data file
Genes (25): KNG1 MTHFR HBQ1 F5 MCFD2 F9 F11 HRG HBG2 F2 HBD HBA1 HBG1 G6PD HBE1 ABO F8 HBZ F12 THBD HBB NQO1 PROC F7 HBA2

Column: MGG3-5-788-s004.xlsx-Sheet1-Unnamed_21
Caption: were targeted. Within this panel there were 154 cardiac disease‐associated genes (listed in Table **S1**)  Table S1. Gene Panel used for sequencing of proband  Click here for additional data file
Genes (12): SHOC2 RAF1 MAP2K1 PTPN11 SPRED1 NRAS CBL MAP2K2 SOS1 BRAF HRAS KRAS

Column: MGG3-5-788-s004.xlsx-Sheet1-Unnamed_22
Caption: were targeted. Within this panel there were 154 cardiac disease‐associated genes (listed in Table **S1**)  Table S1. Gene Panel used for sequencing of proband  Click here for additional data file
Genes (25): GDAP1 NDRG1 MFN2 NEFL HSPB8 YARS1 SBF2 HSPB1 PMP22 LMNA LITAF KIF1B TRPV4 BSCL2 FIG4 MTMR2 RAB7A FGD4 SH3TC2 DNM2 MPZ GJB1 PRX EGR2 PRPS1

Column: MGG3-5-788-s004.xlsx-Sheet1-Unnamed_23
Caption: were targeted. Within this panel there were 154 cardiac disease‐associated genes (listed in Table **S1**)  Table S1. Gene Panel used for sequencing of proband  Click here for additional data file
Genes (8): COL1A2 COL5A2 TNXB COL3A1 PLOD1 COL5A1 ADAMTS2 COL1A1

Column: MGG3-5-788-s004.xlsx-Sheet1-Unnamed_26
Caption: were targeted. Within this panel there were 154 cardiac disease‐associated genes (listed in Table **S1**)  Table S1. Gene Panel used for sequencing of proband  Click here for additional data file
Genes (6): EDNRB SOX10 EDN3 MITF SNAI2 PAX3

Column: MGG3-5-788-s004.xlsx-Sheet1-Unnamed_32
Caption: were targeted. Within this panel there were 154 cardiac disease‐associated genes (listed in Table **S1**)  Table S1. Gene Panel used for sequencing of proband  Click here for additional data file
Genes (71): AIRE OPA3 CCM2 MEFV LIPA AGL GNE DLD LDLR PCDH15 PHGDH LMAN1 CYP26A1 SLC7A9 FKTN HOGA1 APC FANCC GALT CERKL FANCA CLRN1 ZNF469 PABPN1 MLC1 RPE65 BCKDHB DHDDS CFTR CYP11B2 MAK CTNS DYSF HPS3 SAMD9 ASPA TYR MSH2 HFE SCN2A EYS ATM MED17 C7 SEC23B RAPSN ARSA ELP1 MCOLN1 LCA5 NDUFS6 PYGM GBA1 DCXR CYP11B1 CYP21A2 FAM161A DSG4 HEXA BCHE G6PC1 CNGA3 TMEM216 ABCC8 PAH LOXHD1 ACADSB NEB BLM PRNP MTHFR

Column: MGG3-5-788-s004.xlsx-Sheet1-Unnamed_33
Caption: were targeted. Within this panel there were 154 cardiac disease‐associated genes (listed in Table **S1**)  Table S1. Gene Panel used for sequencing of proband  Click here for additional data file
Genes (12): ITGA7 SELENON COL6A2 POMT2 POMT1 LAMA2 COL6A1 LARGE1 FKRP FKTN POMGNT1 COL6A3

Column: MGG3-5-788-s004.xlsx-Sheet1-Unnamed_34
Caption: were targeted. Within this panel there were 154 cardiac disease‐associated genes (listed in Table **S1**)  Table S1. Gene Panel used for sequencing of proband  Click here for additional data file
Genes (72): PHF6 GDI1 TSPAN7 FANCB ACSL4 NHS OPHN1 SLC16A2 AP1S2 MBTPS2 FGD1 UBE2A PGK1 OFD1 SYN1 NLGN3 RAB39B KLF8 OCRL TIMM8A LAMP2 IL1RAPL1 MECP2 ZNF81 NLGN4X GK L1CAM ATP7A ARX KDM5C NEXMIF DKC1 PHF8 SOX3 PQBP1 FTSJ1 HPRT1 PLP1 CDKL5 RPL10 ARHGEF9 PRPS1 DLG3 OTC ZCCHC18 NDP ZDHHC9 SMC1A MAGT1 ARHGEF6 SYP ABCD1 MID1 ZNF711 RPS6KA3 ZNF41 PORCN SHROOM4 SRPX2 ZNF674 NDUFA1 PDHA1 DCX ZDHHC15 SMS BRWD3 MTM1 IGBP1 DMD SLC9A6 IDS HCCS
